Gene lists read by software from the paper's tables and supplementary files (Rummagene). Names were converted to human gene symbols, whatever the organism studied; row order is not kept.

Genes (40): ACTB, ALDOA, COL1A1, COL1A2, COL3A1, COL5A2, CST3, CSTB, EEF2, FN1, GAPDH, HLA-B, HLA-DRA, HLA-DRB1, JUND, LGALS1, MGP, NPC2, OAZ1, PTGDS, RPL18, RPL3, RPL37, RPLP0, RPLP1, RPS11, RPS23, RPS28, RPS8, S100A10, S100A11, S100A9, S100P, SFTPB, SFTPD, SLPI, SPARC, TAGLN2, TMSB4X, VIM
Column: cin-6-0389.nxml--Beer-
Caption: of the genes being present on all lists 100% of the time (Appendix C, **Table A**)  Genelist from efficiency analysis of both datasets% found = percentage of time that the gene was found on all gene lists from all data splitsCEBPBCLIC1MMP11MSNAPOC1BENECOL3A1PFN1PGAM1PTGDSCOL6A1RPL18RPL27ARPL29RPL3APOECRIP1RPS15ACYBARPS20RPS21ACTG1DIA4S100A8SELENBP1DUSP4SFTPBSFTPDEIF4G2EPHX1FLJ20493SPINK1FOSBBIG2FTH1TGFBIC1QBUGBVIMCALCAGPX4LTA4HTEGT

Genes (43): ALDH1A1, ASCL1, B2M, BGN, CCND1, CEACAM6, CFB, CLU, COL1A2, COL6A2, CYP2B6, FOXG1, FTL, FXYD5, H2AC18, HLA-A, HSPD1, IFI27, IGFBP3, IGL, IL32, LDHB, LGALS1, MDK, MIF, NBL1, PCSK1, RNASE1, RPLP1, RPS10, RPS2, RPS24, S100A10, SELENOW, SHC1, SLPI, SPARC, SPP1, TAGLN2, TFF3, TMSB10, WFDC2, YWHAH
Column: cin-6-0389.nxml--Bhattacharjee-Gene

Genes (42): ACTG1, APOC1, APOE, ARFGEF2, C1QB, CALCA, CEBPB, CLIC1, COL3A1, COL6A1, CRIP1, CYBA, DUSP4, EIF4G2, EPHX1, FOSB, FTH1, GPX4, LTA4H, MALL, MMP11, MSN, NQO1, PFN1, PGAM1, PTGDS, RPL18, RPL27A, RPL29, RPL3, RPS15A, RPS20, RPS21, S100A8, SCGB1A1, SELENBP1, SFTPB, SFTPD, SPINK1, TGFBI, TMBIM6, VIM
Column: cin-6-0389.nxml--Bhattacharjee-Gene_1

Paper: PMC2623303
